Paper: PMC12165923
Gene lists read by software from the paper's tables and supplementary files (Rummagene). Names were converted to human gene symbols, whatever the organism studied; row order is not kept.

Column: 12672_2025_Article_2825.nxml-Table_1-Gene_symbol
Genes (6): MYO15A, CDK10, NLRP2, PNP, STMP1, OSGEP
